Paper: PMC11010085
Gene lists read by software from the paper's tables and supplementary files (Rummagene). Names were converted to human gene symbols, whatever the organism studied; row order is not kept.

Column: JAH3-13-e032137.nxml-Table_1-Gene
Genes (15): ADRB1 KCNJ11 RNF39 CYP2C19 PON1 MYH15 PHACTR1 ADRB3 ATP2B1 HMOX1 MTHFR NT5E VEGFA ICAM1 NOS3
